Paper: PMC4538806
Source: Rummagene, which extracts columns of genes from supplementary tables. Genes are given as human symbols even where the study used another organism, and not in the table's order.

Column: supp_gkv390_nar-00471-met-g-2015-File007.xlsx-Sheet1-Unnamed_3
Caption: SUPPLEMENTARY DATA
Genes (46): ACKR3, ATF3, B3GNT5, BEST1, BHLHE40, BIRC3, CCL2, CCL20, CD69, CSRNP1, CXCL1, CXCL2, CXCL3, CXCL8, EVA1C, F2RL3, F3, ICAM1, ICAM4, IL1A, IL6, IL7R, IRF1, JAG1, JUNB, NFKBIA, NOCT, NR4A1, NUAK2, PLAU, PTGS2, RCAN1, RIPK2, RND1, SDC4, SELE, SOD2, TENT5A, TNFAIP2, TNFAIP3, TNIP3, TRAF1, TRIB1, VCAM1, ZC3H12A, ZFP36

Column: supp_gkv390_nar-00471-met-g-2015-File007.xlsx-Sheet1-Unnamed_11
Caption: SUPPLEMENTARY DATA
Genes (48): AKR1B1, ATF3, BDKRB1, BIRC3, C1QTNF1, C3, CCL20, CD34, CD83, CXCL1, CXCL2, CXCL3, CXCL8, EHD1, FLOT1, GBP2, ICAM1, ICAM4, ICAM5, IFNGR2, IL1A, IL1B, IL32, IL6, INHBA, IRF1, LAMB3, LIF, MSC, NFKB1, NFKB2, NINJ1, OLR1, PSD, RELB, SDC4, SERPINE2, SLC39A14, SOD2, TFPI2, TMEM52B, TNC, TNF, TNFAIP2, TNFAIP3, TNFRSF9, TNIP1, TRAF1

Column: supp_gkv390_nar-00471-met-g-2015-File007.xlsx-Sheet1-Unnamed_19
Caption: SUPPLEMENTARY DATA
Genes (24): ATF3, BIRC3, C2CD4B, CCL20, CD69, CSF2, CXCL1, CXCL2, CXCL3, CXCL8, DUSP1, IL6, IRF1, JUNB, NFKBIA, NUAK2, PTGS2, RCAN1, SELE, TNFAIP3, TRIB1, VCAM1, ZC3H12A, ZFP36

Column: supp_gkv390_nar-00471-met-g-2015-File007.xlsx-Sheet1-Unnamed_27
Caption: SUPPLEMENTARY DATA
Genes (31): ACKR3, BIRC3, C2CD4B, CCL2, CCL20, CD69, CSF2, CXCL1, CXCL2, CXCL3, CXCL8, F3, HECW2, ICAM1, IRF1, JUNB, NFKBIA, NUAK2, PTGS2, RCAN1, RIPK2, RND1, SELE, SOD2, TNFAIP3, TRAF1, TRIB1, UPP1, VCAM1, ZC3H12A, ZFP36

Column: supp_gkv390_nar-00471-met-g-2015-File007.xlsx-Sheet1-Unnamed_35; supp_gkv390_nar-00471-met-g-2015-File007.xlsx-Sheet3-Symbol
Caption: SUPPLEMENTARY DATA
Genes (45): ATF3, BIRC3, C2CD4B, CCL20, CD69, CD83, CEBPD, CXCL1, CXCL2, CXCL3, CXCL6, CXCL8, DUSP1, DUSP5, EGR1, F3, FOS, FOSB, GEM, ICAM1, ICAM4, IL1A, IL32, IL6, IL7R, MMP10, NAMPT, NFKBIA, NOCT, NR4A3, NUAK2, PLAU, PRG4, PSD, RBKS, RCAN1, RIPK2, RND1, SELE, TNFAIP3, TNIP3, TRAF1, VCAM1, ZC3H12A, ZFP36
